Source: Rummagene, which extracts columns of genes from supplementary tables. Genes are given as human symbols even where the study used another organism, and not in the table's order.

Genes (8): SLC15A1, RPS6KB1, SLC6A19, SLC7A1, MTOR, EIF4EBP1, SLC1A1, FBXO32
Column: main.pdf-2-1Transcript; main.nxml--Transcript
Caption: with gDNA Eraser (TaKaRa, Dalian, China). The primers used in this study shown in **Table 2**  Primers of target genes used for quantitative real-time PCRMTORRPS6KB1EIF4EBP1MuRF1MAFbxCC2cathepsin BSLC15A1SLC1A1SLC6A19SLC7A1β-Actin

Paper: PMC10276271
